Source: Rummagene, which extracts columns of genes from supplementary tables. Genes are given as human symbols even where the study used another organism, and not in the table's order.

Genes (82): ECSCR DOK1 GPR162 GJA4 LILRA4 ARHGEF15 FOXP3 PRR29 GCKR WFDC1 HSPA12B CEACAM3 MMP25 MCOLN3 FAM110D CCM2L HS6ST2 TMEM204 LTB KANK3 CD1A CPLX1 AOC1 LRRC32 PHOSPHO1 CPNE5 ROBO4 MAP3K21 TNFRSF4 DLL4 CETP TDRD10 RAMP3 APLNR CLEC14A VPS13A PPP1R14A ACVRL1 PTGIR ESAM S100B CCR7 CXCL6 IFITM2 CXCL17 SH2D3C GIPC3 FCER1A VASN TAL1 KCNK17 GMFG SOX17 PLVAP SNCG TDO2 SPIB ENG NES TCL1A NOTCH4 SHC2 HLX BPIFA2 CFP COX7A1 JAK3 SOX18 ADGRG6 EXOC3L2 FUT7 NAALADL1 AQP1 RAMP2 SLC19A3 LYL1 C1QTNF12 NHERF2 ZNF582 LIMS2 EGFL7 BPIFB2
Column: 41586_2022_4685_MOESM4_ESM.xlsx-BulkRNA_Drug_DEG_93_logFC_75-Genes

Genes (431): SLC22A5 SYK BST2 LTA PXYLP1 CD40LG HPGD FAM111B SLCO4A1 KIF18B AACS TMX4 POLR3F SUSD1 SMG5 ANKRD26 ZNF225 CENPN TRIAP1 COPZ2 ADAM12 HECTD3 FBXL20 NFIA NAA15 GCC1 DOP1A SERPINB6 FANCE RRN3 CXCR4 SEPHS2 IRF5 PON2 CFAP57 CD86 FAM131A CYBB GNLY TUG1 ITPR1 HECTD4 FOS GSTZ1 PWP2 WFS1 ABCD1 ASCC1 SLC27A2 CDK1 HSP90AB1 ZNF724 FAM220A GPATCH4 TBC1D16 IL1B KDM3A KPTN RAB11FIP4 VWA5A NPC2 CMAS PACC1 ATP8B4 TMEM97 CTSF CHD9 ELOVL6 PIGB SLC25A40 UBE4B ALDH1B1 CERT1 RTN4IP1 ARRB1 SHQ1 AGPAT2 PRDM4 MAP3K8 MCM10 SPAG16 FOXRED1 ZNF331 TXLNG FBXO5 SPP1 CYRIA TGFBI DISC1 GNPDA1 RMDN2 EPAS1 CPAP PHAF1 TNFRSF4 MPP1 S100A8 PHF21A NPHP4 FAM227B PHLDB2 CYP2R1 NCAPH KRT5 RIPK1 PLAUR WARS1 RTKN2 ZNF443 OSBPL9 POC5 DBR1 EIF2AK1 THG1L ZDHHC9 TBPL1 DHRS7B SPICE1 CREG1 LIN9 KLHL17 DCAF1 ZC3H13 ZNF501 TMA16 SV2A SMAD5 TRAM2 HDIP1 SMIM43 BAHD1 TBX19 IFI27 HJURP STS KIAA1958 DIAPH3 TRIP13 ZNF592 FBXO33 TXK HAUS3 SLC43A1 FCER1G AATF CXCR1 RBMXL1 IFNG RRAS PRF1 POLR1B ABHD2 PAK1IP1 RAB11FIP5 TMEM254 EIF2D GTPBP4 F5 PLD1 NDC80 ZNF449 VIPAS39 ITGAD MVB12A ZNF77 TMEM237 RNF130 LYRM4 HDAC9 SRGN TENM1 NUP214 LHX4 E2F1 CD14 ZNF222 ECT2 SHCBP1 NQO2 MCTP2 GINS1 CLU ZNF416 DRAM1 ENO1 KIF23 RNF146 IFT81 TAB2 CGRRF1 ABCE1 LAG3 MTBP ZFP28 GGACT TK1 PLEKHG1 SLC35D1 SERAC1 LGALS1 PTDSS2 SKA1 MTFR2 BAG3 NDC1 IFT122 DHCR24 NET1 ZNF589 ATOSB CCDC77 RORC PIP5K1A CLCN6 CCDC88A GEM ARHGAP19 PKN3 ATF3 ENOSF1 ARL4D PLD2 FNDC3B WDR5B NRIP1 AP5S1 CCDC191 ENDOV SOS2 C17orf58 IL1RAP ATG4A QNG1 ZNF549 TMED8 ZNF232 CCR8 IL7R ERCC8 PCM1 METTL6 ZNF678 FAN1 PRIM2 FANCC ZNF569 ANKFY1 PRC1 SLCO3A1 IRF8 CCR2 P4HA2 ZNF75A GOT1 CCNB2 EXO1 STYK1 RILP ZNF14 CTNND1 CDKN1A NIPAL2 ZNF605 SLC25A43 PRMT2IP BEX4 HOOK2 RECQL4 NCEH1 ZNF792 KAT8 FANCB B3GNT9 ZNF343 SLC36A4 SLC17A5 WDR47 GZMB BPNT2 NUDT15 MS4A6A BACH2 ARFIP1 WDR53 IL4I1 SFXN4 TMEM117 CD59 IL12RB2 AKAP9 RIPK2 MGME1 CAPG OSM LGALS3BP HMCES VPS13B KMT2E CASC3 AK9 CD69 WDR89 PIK3R3 FANCG MIER3 GNE CCNL2 ADPRM GARRE1 RBKS KIF14 NUF2 STK3 SPATA33 CCL4 TIMP1 KAT2B WDR62 SLFN12 APOOL UBR1 ZBTB32 EXOSC9 NFYB RHOB COXFA4L3 TIMM21 CCR7 WDSUB1 ARMCX6 CFAP20 SLC9A1 MAMLD1 TRIB1 HSPA6 ZNF773 ZMYM1 PSEN2 SNX25 EPDR1 CXCL8 FBXL4 FH ZNF429 KIZ HCCS S100A9 SLC30A9 CD160 PDGFRB ENOX2 RAI1 RASD1 ACBD6 QPCT ODC1 CD300A CMSS1 SWAP70 POLR3A TMEM187 JARID2 QRSL1 INPP4B NSMAF TARBP2 UMPS GPRIN1 ZNF3 TRMT1L FN1 MIEF2 TAOK3 WDR4 ZBTB42 PERP SAP130 LRRC42 IL2RA TRAF3 RFC5 ZNF304 HMGB2 SLC38A7 GTPBP8 STK11IP CPQ EVC2 CPOX SGTB AIG1 PARP2 CETN2 RNF111 DHFR2 BTN2A2 WARS2 ZNF799 ZNF546 TMPRSS3 ZNF624 PUS1 POFUT1 IL1RN ZNF93 CSPP1 SLC25A29 PGK1 BCL9 SCYL2 PRMT6 TMCC3 TPX2 TAF4B APOBEC3G PXMP4 CTPS2 MAL AMD1 NKG7 SLC48A1 FIG4 ZNF563 ARHGAP12 GPATCH1 SPART RGS2 ANKRD42 LRRC28 PBK PIF1
Column: 41586_2022_4685_MOESM4_ESM.xlsx-CD8_postDrugvsREM_455_logFC_75-Genes

Paper: PMC9132770
